Paper: PMC10879702
Source: Rummagene, which extracts columns of genes from supplementary tables. Genes are given as human symbols even where the study used another organism, and not in the table's order.

Column: mmc2.xlsx-ST1A-Unnamed_8
Genes (599): NUFIP2, ECH1, CYLD, PLIN3, PIK3C2B, SACK1B, SAFB, MON2, PTTG1IP, HSPD1, PTPN1, EIF4E2, RPL5, ABLIM1, DIDO1, MYPN, KIF13A, CSDE1, PDLIM1, CAST, YTHDF1, IPO7, FAM120C, EMG1, KRI1, NOP58, MKRN1, TJP1, NAV1, ADAR, CTTN, SNCA, THRAP3, PPFIBP1, SART1, AKAP1, SF3B1, MAST4, PRDX1, PATL1, DSP, DENND5B, TLN1, LATS2, PCBP2, EBNA1BP2, CHMP4B, WRNIP1, ZC3H14, HNRNPR, CASC3, BAG2, SON, LIG3, SPART, PAK4, FNDC3B, CHD1, STAMBPL1, TRIP6, CDC20, ZC3H15, DHX57, BAIAP2L1, RBM10, DCAF13, POLDIP3, CSNK1A1, STAT1, PSMC2, PLAA, GTSE1, BBX, NOB1, AHNAK, HMGB2, EMD, CNOT12, NIPBL, TES, ATPAF1, ESYT1, EIF3CL, ARHGDIA, TFB2M, DDX46, SMG7, EIF3A, MTDH, PTCD1, CDC37L1, NSUN2, CEP97, MAT2A, TRIP12, TIAL1, SIK2, IFRD2, HNRNPL, RSL1D1, BCAR3, EIF4E, PCBP1, EEF1A1, ANKRD17, ZC3HAV1, HARS1, SASS6, MMAB, BUD13, KIF1A, TNRC6A, HNRNPH1, RALY, RP9, ARFGAP2, PSMA1, RANGAP1, KNL1, NUP50, SEC16A, RNF169, PPP1CC, ASCC3, KIF11, PLEC, KHSRP, LBR, TUBB, DDX17, NCOA7, NOLC1, TUBGCP3, TMEM131, TNK1, G3BP1, PRRC2A, GTF2I, DTX3L, RNF114, RGSL1, SH2D4A, PAIP1, UTP14A, CALD1, DDX3X, CASP9, LSG1, KRT8, PPME1, CTNND1, C1orf198, HDGF, TIMM44, USP10, MAP4, LPP, GFM1, ADNP, TRIM33, RBMX, NUP107, PUM2, PSMC3, BCLAF1, NUDT21, SERBP1, TCOF1, SNUPN, JMY, SHMT2, EIF3G, TJP2, FUS, LTV1, CPEB4, ANKHD1, ORC4, UBE2V2, RAF1, CAPZA2, BET1, HNRNPU, PSME3, PRKAR2A, MYL12B, NSRP1, NCOR2, FUBP1, NAP1L1, ZC3H4, NOC3L, BRCC3, GPRC5A, RPL4, PSMD1, TNPO1, CNN2, PHIP, SLC25A6, PPP1R35, NONO, EFHD2, PTBP3, DHX30, PSMD6, ZNF638, CCNA2, RPAP3, MIS18A, TARBP2, EIF3D, CTNNA1, SYNRG, PHF5A, RDX, TRIP4, AFF1, CTR9, UNG, STAU2, PTPMT1, ZYX, YTHDC2, XIAP, PRORP, ASTE1, GAPDH, DDX60L, SRPK2, TMPO, AHNAK2, TUBA1A, EIF4ENIF1, FASTKD5, ALKBH2, CCT3, TOMM20, PRKDC, ECT2, MINK1, HNRNPCL1, ABCF3, MTRF1, MAGOH, PLK1, HMMR, LIMA1, MCM4, YTHDF2, RBM14, NPM1, CSNK2B, LUZP1, SYAP1, TTK, ZC3H7A, LARP4, MKRN2, RPL22, SAMD4A, TACC2, PHLDB1, IFI16, SLK, CORO1C, USP7, ERCC6, ALMS1, BIRC6, CCT6A, NOL6, NVL, CAPRIN1, PPP1R12A, RPL29, DCP1A, NAB1, SNRNP200, PARG, MCM6, UBR4, CMTR1, CHERP, SNRPD2, MATR3, ACTR2, HNRNPH3, HNRNPA2B1, EIF4B, MKI67, MTMR12, MRPS22, PES1, TRIM29, NDUFV3, IARS2, UBE2V1, CCZ1B, CD2AP, ABCF2, PYCR1, RPL7A, GEMIN5, TSN, SRP54, STEEP1, MRPS31, TSFM, HBS1L, UPF2, PHF23, PTBP1, PSPC1, ARCN1, ECD, RNF214, NAP1L4, SYNCRIP, HSP90AB1, AFAP1, NUCLEOLIN, MEPCE, ATXN2, SUB1, PAN3, RPS3A, CRIP1, NUDC, CPEB3, STAMBP, GPATCH4, SLC7A6OS, YBX3, NOP14, SUGP2, PUM1, CEP350, NOP2, ARFGAP3, SCAF1, NKRF, AHSA1, TNFAIP1, RANBP2, LARP1, ARAF, EIF4G1, BCAP31, LSM14A, EEF2, H2BC21, HNRNPC, C1orf35, TRIM25, PNISR, U2SURP, NCK1, PC, RRP1B, RBM22, PMS1, G3BP2, GRSF1, INTS13, SNX17, EPB41, VIM, SLC25A4, KCTD10, EPB41L2, ZRANB2, MAPRE1, ZFC3H1, SLC25A5, ZC3H11A, EZR, HNRNPDL, EIF2A, ARHGAP17, NFX1, SNX6, KIF1C, EIF2S2, SNCG, TDRD3, UNC45A, PDIA6, ZCCHC3, ANXA6, INCENP, DDX42, PKN2, TMEM209, GLE1, FAM120A, EIF5B, BZW1, RPS2, OTUD4, SPATS2, MRE11, SEPTIN9, ATAD1, ANLN, PATJ, PABPC4, PAK2, H1-5, RPL14, HELLS, RFC1, ABCF1, FMR1, DDX31, PABPC1, TBCB, TUT7, PKN3, DDX6, FXR2, RIF1, SF3B3, PFKP, CCT8, SCAF11, SH3GL1, NOL10, NCAPG, EEF1D, KIAA1671, ATG3, MYBBP1A, FXR1, RICTOR, DBNL, PEX5, DHX38, DOCK7, NUP153, BTF3L4, LASP1, RPA1, SQSTM1, KPNA6, MYO1E, RBM17, DDX10, WARS1, HNRNPA1, MRPS24, R3HDM1, XRCC6, SRP68, PALLD, PABPN1L, ORC3, PUF60, NUP160, XAB2, USP42, LRSAM1, WDR45B, CLINT1, EIF5, PIK3C2A, ATXN10, FLNA, RPS14, AKAP13, FUBP3, NUMA1, TTI1, MPHOSPH10, DNMBP, EXOSC10, SLTM, FKBP8, TCF20, SKIC2, RBM19, MARF1, CFAP298, PTPN12, SAV1, ESYT2, SMARCA5, AP3D1, NF2, TRMT11, UBA52, PAF1, CEP170, TTC4, EIF4G2, TTF2, SPAG9, RPS20, SMG1, UBAP2, FKBP3, COPZ1, UBAP2L, ARPC2, NRBF2, SNX2, RPRD2, PARVA, MEX3A, MRPL24, DHX9, GIGYF2, GTF3C2, TNRC6B, HSPA9, ARFGAP1, SF3B2, DDX20, KRT17, NUP98, SH3PXD2B, AVEN, COBLL1, SORBS1, LIMCH1, SYNPO2L, UFD1, DDX5, RRBP1, PRRC2B, SPATA2, DKC1, EIF4H, OCIAD1, ZFP91, HAT1, TSR1, TANC1, MOB3B, RBM28, LARP4B, VPS11, PDLIM7, PHB2, ZMAT2, PRCC, HNRNPF, LMO7, EIF4G3, HSDL2, PDE2A, TEX2, HSPA8, AIMP1, HNRNPM, TUT4, PCNP, PRRC2C, ILF3, ERCC5, STXBP1, USP24, PRDX6, TOP2A, RPL24, ELAVL1, KRT18, TSLIG3B, LSM14B, ECHS1, SPTAN1, YTHDF3, ATXN2L, CKAP2, ARHGAP12, RBM4B, XRN1, MISP, TEX264, CPSF4, CNOT6L, COPA, SHROOM3, GLUD1, TFIP11, UPF1, HSPE1, HDLBP, COMMD8, RACK1, CSRP1, CEBPZ, DIAPH3, NAA30, IGF2BP1, SHC1, TRAP1, GSTK1, ARFIP2

Column: mmc2.xlsx-ST1B-Unnamed_8
Genes (1137): TBC1D22A, AFF1, DDX42, HNRNPAB, OCRL, DHX29, CCZ1B, PCBP1, RBM10, SIPA1L2, CSDE1, CAMSAP3, ARHGDIA, SNUPN, UBE2V1, FIP1L1, GTF3C4, RPS3A, EIF4E2, NUCLEOLIN, CSNK1A1, SNAP47, LATS2, SF3A1, SF3B1, DCAF13, CCAR2, MMAB, EXOC1, TFB2M, POLDIP3, SUCLA2, BCAR3, UNG, GTSE1, SAFB, CCT6A, IFIT3, LIG3, RRBP1, NSUN2, STAU2, AKAP13, SUB1, LIMA1, TOMM20, ETFA, GFM1, SYAP1, SLC7A6OS, PPME1, AKAP1, GTF2I, FUNDC2, CTNNA1, CEP192, GPATCH8, UNK, HARS1, PRMT7, PPP1R10, BICC1, G3BP1, ARHGEF10, R3HDM2, SRRM2, BBX, CCT3, KRI1, TRIM38, ZFP36L2, TNPO1, NUP155, PYCR2, CHAMP1, ZFYVE16, DDX46, EDC4, SACK1G, VCPIP1, UPF1, RSL1D1, TES, MTR, PAF1, EME1, ALKBH2, CASP9, HNRNPF, CNOT2, H2AC20, FAM193A, PRRC2A, ANXA2, PC, CDK11A, ZNF638, USP42, NUP50, SERBP1, BTF3L4, CDC37, RUVBL2, ING3, RPAP2, SF3B3, NOL8, OBI1, CFAP298, MTDH, FMR1, WDR75, SNRPB, MAPKAPK2, HSPE1, NEK1, DHX9, CSNK2B, ZC3H4, DSP, ARFGAP3, SECISBP2, EIF3F, PSMD1, RTN4IP1, GLO1, RACK1, EIF2B1, ZC3H15, ERC1, RNF114, ATAD1, TSN, PPFIBP1, FAM120A, OGA, FUBP1, CHMP1A, TEX2, LARP4B, SPTAN1, PAK2, PFKP, PELO, ANAPC16, STAT3, ANKHD1, TRIM29, MAP7D3, MAP3K20, KCTD10, DIAPH3, OLA1, SRP54, SPATS2L, CMTR1, PPP1R35, TRIP6, PKN3, CLPX, SORBS2, AFF4, TNRC6B, PABPN1L, HNRNPDL, HNRNPA0, HSPA4L, DNMBP, ARAP3, NUP133, POP4, NUP107, PIK3C2A, IGF2BP3, SMG1, IQGAP1, CRIP2, GOLGA3, MRPS5, EFL1, YTHDF2, ZNF318, AHI1, MRPS12, UNC45A, ARHGAP35, ZNF639, ATPAF1, TTC14, CEP97, DOCK7, ARHGAP17, TMOD3, MAP4, CDC42EP4, SNX5, TBC1D10B, DAZAP1, FAM114A1, ALMS1, KIN, SQSTM1, EIF2AK4, USP15, PKN2, TRIP12, RPS20, CCDC43, NOP2, GSDME, PRSS12, TMOD1, COMMD8, MOV10, TCF20, SYNPO, NPLOC4, LRSAM1, SLC35A2, KNTC1, DRG2, SNX6, PDE2A, ELAVL1, ECHS1, YAP1, MPG, EXOSC10, HK2, SURF6, RPL4, CWC27, ENAH, HSDL2, CFL1, NKRF, ATP6V1A, MIS18A, TPX2, DDX19A, VPS11, FKBP15, NUP153, HNRNPH1, NAT10, DHX38, CAMSAP1, RC3H1, RPRD2, DDX18, FNDC3B, BAIAP2L1, EXOSC8, SVIL, LSM12, FARSA, PDCD4, PGAM1, CORO1C, TUT7, RAN, SRP14, RAVER1, SNRNP200, PHKA2, CPEB2, HPS1, PSPC1, EPB41L2, NFX1, PAN2, MUC13, COPZ1, NCAPH, PYCR1, TNFAIP1, MAT2A, PHIP, RP9, FASTKD5, TFCP2L1, SEC22B, UPF2, PAN3, WDR70, DUT, URI1, NIP7, MTF1, OTUD4, CNBP, PPP1R18, CLCN5, DHX36, TRMT10C, KHSRP, RPL7A, IFI16, ADAM10, AIMP1, HNRNPM, DDX3X, TTK, EIF4ENIF1, ATG3, ABLIM1, SF3A3, ASTE1, AMPD2, ZRANB2, EPB41, PRX, KRT7, ACOT9, CTTN, HNRNPL, PRRC2C, BAG2, MYCBP2, PARG, SLC25A5, TCOF1, ANKRD28, RPL19, MAMLD1, MRPS31, RBM19, NUP85, RBM6, EXOC4, ZC3H11A, FKBP8, RBM14, AHSA1, MAST2, MRPL24, LIMD1, H2BC13, PPFIA1, PIP4K2A, ACIN1, MPHOSPH10, TTC4, FGD1, NCK1, SEPTIN7, GLE1, MEX3D, USP7, DLD, ARHGAP12, SNCA, RBMX, EMD, PNN, LMO7, ROCK2, GTF2E1, COMMD3, NSFL1C, CAVIN1, ALG13, WIZ, HNRNPU, PSMC2, ARHGEF1, ZC3H3, WDR81, SHMT2, WDR6, HNRNPA1, VIM, TAF15, ATXN2L, PUM2, EEF2K, CAPRIN1, RNF169, GPRC5A, CD2AP, BCOR, PSMA1, TANC1, USP33, ILF3, ERCC5, TUBA4A, EIF4B, MCCC1, SPRYD4, TTI1, ARHGEF18, SNCG, MAP4K4, SPART, KHDRBS1, NOLC1, ORC4, SNW1, RTL8C, MAVS, SNX2, PPL, HTATIP2, MYL12B, LARP1, CHD1, MROH1, SHROOM3, IBTK, YTHDC2, CHMP4B, ARPC2, NAP1L1, HBS1L, CAST, PURB, CCT8, FLNA, TRAPPC5, ZNF598, KIAA0232, RSRC2, TEFM, FXR1, PSMD7, MYH9, HNRNPUL1, KRT8, AGFG1, CDC27, ANAPC1, IL18, MAPRE1, SH3GL2, CAPZB, PREPL, DDB2, SYBU, TFAP2A, CCT4, AGFG2, PLEKHA2, TACC2, SKIC2, GARIN1B, MRPS22, PAK4, TSFM, ECT2, PSME3, BEGAIN, GIGYF1, BUD31, TRIM47, LYPLAL1, EZR, DDX39B, CPEB4, PARK7, MAGOH, ANXA1, ZC3HAV1, HSPA4, UFD1, MSRB3, USP10, DAB2, PICALM, WASHC2A, MFAP1, WAPL, SEPTIN9, RALY, HSD17B4, HELZ, ATAD2, RICTOR, DNAJB1, PRORP, GPBP1, GAPDH, AHRR, LSG1, NBR1, CPSF4, DNAJC13, HNRNPH3, AHCY, EIF3CL, TOP2A, HLTF, PTTG1IP, ADAR, NAB1, ESYT1, DNTTIP2, SEC31A, CTNND1, C1orf198, SWAP70, ARFGAP1, ZFP91, PDLIM7, LARP1B, HSP90AB1, ZYX, ABCF3, ZNFX1, STAT1, AASDHPPT, EPB41L1, PAICS, CDV3, KNOP1, AKAP9, DDX17, GTPBP1, ERI1, AMOTL1, ZC3H8, CLINT1, OXA1L, CALD1, LTV1, TTC1, ZNF277, MEX3A, ITPRID2, SAMD4B, H1-3, CAMK2G, PXN, FKBP3, SACS, DUSP12, ITPR3, NCOR2, PES1, ZC3H14, PALLD, CDK5RAP1, PCBP2, NADK2, ABCF1, TRNT1, SACK1B, HNRNPK, EFHD2, MEPCE, ATG2B, PDLIM1, EIF4A3, DDX20, ADNP, TCHP, SMC4, YLPM1, IGF2BP1, PTPN1, HNRNPA3, WARS1, ERBIN, POLRMT, SMG9, DIDO1, MSI2, GSTM3, AHNAK, PACS1, FAM120C, LIMCH1, HDLBP, SLK, PPP1CB, KHNYN, COPB1, UBA52, WDR36, ANXA6, ARHGEF11, UTP14A, DCLRE1A, PTCD1, TBC1D23, SHC1, JMJD1C, ECD, GAPVD1, EIF3B, DSG2, HNRNPR, CEBPZ, FLNB, DDX5, CRIP1, LASP1, EHD1, VDAC1, EIF4G3, PPP1R12A, CNOT12, MADD, NOL11, CDC20, COG1, NCBP2, TRMT2B, LARP4, DENND5B, ECH1, LSM14A, PARP1, TNRC6C, OSBPL3, NUFIP2, NIPBL, IFRD2, PRRC1, ZCCHC3, CSRP1, EIF3E, GSTK1, CNOT1, RPL14, CYTH2, NOL6, SH3KBP1, EXOSC9, CKAP2, TRIM26, EIF3G, TTC39A, ASCC1, REPS1, TTF2, THRAP3, ABCF2, TOMM34, SNRPE, TMPO, USP34, CAPZA2, NAV1, PDP1, NCAPG, KIF13A, RBM28, PLA2G4A, CSPP1, TUBA1B, PABPC4, DDX60L, KDM5A, EPRS1, TUBB, RANGAP1, ITIH3, C1orf35, PARP9, PAWR, NOL10, SPTBN1, HNRNPUL2, UBAP2, SLC25A6, SRPK2, HSPA9, TRIM25, VPS37A, YEATS2, RGSL1, FAM186A, GOLPH3L, BRCA1, ESYT2, SYNPO2L, RPS2, EIF3D, PATL1, SEC63, DHX57, RBM4, RPS14, SBNO1, EIF4G2, CPS1, PRKDC, MYOF, MED12, ZGRF1, CELF1, SART1, ARHGAP21, PDIA6, HELLS, STRAP, ANKRD17, NUDT5, MCM4, TRIM33, RIF1, CNOT4, MYBBP1A, MRPS9, BCAP31, DKC1, FNDC3A, TXNL4A, TFB1M, TRAP1, SPATA2, PRDX1, ARFIP2, PSMC3, NDUFS3, TEAD1, BMS1, DDX31, DDX1, MARCKS, DPH5, CORO7, SART3, NPM1, HSPA1B, ELAVL4, RDX, PEX5, STAMBPL1, AVEN, DHX30, CUL4A, PINX1, GAK, BUD13, FNBP1L, ACTR2, GRSF1, CDC73, AHCTF1, PHF5A, MTA2, EHD2, DTX3L, PABPC4L, CEP350, EDF1, ECPAS, COPA, TIAL1, NAP1L4, LBR, EIF3H, RBM34, TAF8, FXR2, PLIN3, PTPMT1, NUDC, MYPN, HMGB1, TARBP2, CEP170, SLC38A2, NAE1, TBC1D5, CKAP4, PDAP1, SMCR8, SCAF11, HMMR, MRPS24, TUT4, PPP1CC, PARVA, CCDC50, MTHFD2, TLN1, PRPF40B, MAST4, JPT1, NOC3L, KEAP1, MTNAP1, RPL24, MKRN2, PRCC, CHRAC1, AHCYL1, C2CD3, YTHDF3, KIAA1671, RAB11FIP1, HNRNPC, BZW1, CARS2, G6PD, OTUD3, UBE2V2, MATR3, IK, RUSC2, HNRNPA2B1, RAF1, TIMM50, CDC37L1, TRANK1, H2BC21, SUPV3L1, MESD, PTBP1, CPT1A, ANKZF1, ASCC3, RBM33, FASN, NKTR, KPNA6, SEC16A, WASL, NCOA7, HSPD1, DCP1A, EDC3, NDUFV3, CTR9, MTRF1, EIF3A, RAPH1, BRCC3, NUP188, PHF23, MYO1E, TMEM209, XRN1, CRYBG1, PIK3R4, KIF1C, GIGYF2, ZFC3H1, METTL13, COBL, MTFR1, PHB2, IARS2, TAGLN2, NELFE, STAT5A, YTHDF1, CC2D1A, GLUD1, TSR1, YWHAB, RBM22, SON, DNAJC17, KRT17, SAMD4A, TARDBP, AHNAK2, RBM17, FUBP3, SYNRG, STXBP1, SECISBP2L, MAP7, KIF1B, SLC35A4, PURA, PSMD6, NUMA1, BLTP3B, CNOT3, CHERP, TIA1, SLC26A6, MLXIP, PTBP2, XAB2, ATF7IP, TMEM131, PTPN12, EIF4E, AP3S1, C18orf21, NKAPD1, PLAA, MRPL45, BET1, NOP58, SOWAHC, NONO, SORBS1, PABPC1, CNN2, SAV1, VDAC2, NRBF2, PRRC2B, CASC3, MINK1, OASL, ECI2, NOSIP, CEP164, PCNP, NVL, KNL1, NSRP1, PIK3C2B, NOA1, EBNA1BP2, CUTC, NFS1, NUP88, ANLN, NUP42, GTPBP10, NUDT21, XRCC6, IGF2BP2, EIF5AL1, PFN1, ACLY, ETF1, SYNJ2, PPHLN1, NDUFAF7, MOB3B, PCLAF, R3HDM1, KLHL27, XIAP, PNISR, SF3B2, FUS, CCDC138, SYNCRIP, ITGB1, ERCC6, NFXL1, HTATSF1, PNPT1, GPATCH4, SNX17, SMG7, RARS2, KIF16B, SH3PXD2B, EWSR1, RBMS2, NF2, ZNF148, CPEB3, GPBP1L1, YBX1, PITPNM1, TENM2, MARF1, MRE11, KIFC3, ZC3H18, CCDC102A, TFEB, DENND4C, ARFGAP2, GEMIN5, TGS1, PRP4K, TBC1D15, DCP2, LPP, HERC5, PKP2, CCT5, DENND2B, EIF5B, STK26, EIF2S2, WDR41, ADISSP, EEF1G, TIMM44, USP54, PHLDB1, ACOT1, NMT1, ABI1, OCIAD1, N4BP2, CELSR2, EPPK1, PDLIM5, RSL24D1, RPL5, PUF60, MTARC1, CPSF3, SNRPD2, PATJ, GPATCH1, TJP2, MACIR, G3BP2, MIA3, DDX28, SH3BP5, ZDHHC5, PALS2, ZFP36L1, CDK1, STEEP1, WRNIP1, CCNB1, SCAF1, DBNL, TFIP11, NEK9, AP3D1, TMTC3, CDK5RAP3, SPAG9, IPO9, JMY, MISP, TNRC6A, TASOR, KRT18, KIF14, PRKAR2A, TIMM21, MAGED2, IPO7, SMARCA5, TDRD3, HSPH1, PPP1R15B, ANKLE2, SLC25A4, BCLAF1, PLK1, PMS1, IFT122, ATXN2, UBAP2L, DDX6, PLEC, SRP68, PTBP3, RPA1, EIF3I, BCAT2, SFPQ, CACYBP, GTF3C1, TNK1, GOLPH3, BLTP2, AIMP2, NOB1, NACA, RPS21, MKI67, MCM6, CYLD, FAM114A2, PEX14, MKRN1, U2SURP, TUBGCP3, ARCN1, TRIP4, RNF214, NDUFA6, MYH10, TJP1, SUGP2, TBCB, GTF3C2, MELK, RPS3, ARAF, NUP98, CORO1B, TSNAX, S100A6, WDR45B, SND1, STXBP3, CFDP1, TNK2, PTCD3, ELP4, NUP160, LSM14B, EEF2, CSNK1E, AATF, ZC3H7A, PUM1, WDFY2, RPL29, PPIA, SH2D4A, COBLL1, LUZP1, SPATS2, HDGF, ZGPAT, AFAP1, RBM5, DDX10, TSLIG3B, RRP1B, XRCC5, EIF4G1, CHD4, EIF2A, PAIP1, NNMT, ATXN10, NCOA2, ORC3, BZW2, BPIFB6, ZMAT2, EEF1A1, RANBP2, SH3GL1, UBR4, EIF4H, EHMT1, EEF1D, CNOT6L, FARP2, SH3BP2

Column: mmc2.xlsx-ST1C-Unnamed_8
Genes (845): CLINT1, EPB41, TNRC6B, MRE11, FAM120A, TRIP12, EXOSC8, IBTK, AIMP1, KHSRP, DHX9, OTUD4, ECHS1, RPL29, CEP192, TIMM44, SMARCA5, STEEP1, PTCD1, SYNJ2, CPSF3, IFRD2, PUM2, TDRD3, DNMBP, PDLIM1, UBE2V2, DDX10, HSPE1, DDB2, UNG, LARP4, YTHDF2, SAMD4A, TNPO1, SNRPD2, ALKBH2, NUFIP2, SF3A1, NDUFV3, BMS1, PHLDB1, ZC3H11A, ZNF598, WDFY2, BAG1, PITPNM1, HELLS, EIF4H, PRMT7, FXR2, UBR4, HNRNPDL, WIZ, RBM17, WDR36, DHX57, SRP54, JMJD1C, BET1, CSNK1E, MAMLD1, EEF2K, TJP2, CDC20, HNRNPA3, RSRC2, DENND2B, EIF3CL, EIF3I, MAPRE1, CUTC, HNRNPC, FUNDC2, EIF2A, ANLN, EPB41L2, MFAP1, IFI16, WASL, KDM5A, USP15, YTHDF1, OCIAD1, CCT8, TARDBP, TUBA1B, ZC3H15, RPS20, XRCC6, MAVS, DCP1A, SYNPO2L, RPL19, USP33, NOP58, ANXA6, CORO1B, MYO1E, TFB2M, FLNB, HSPD1, BAIAP2L1, NUCLEOLIN, SYNRG, RAN, HERC5, RPRD2, ZC3HAV1, WASHC2A, EIF4G2, NUP85, TLN1, LBR, PNISR, GSDME, AFF1, PRP4K, ZRANB2, CCT3, CYLD, EIF4B, ORC3, GTF2I, RPL24, VPS37A, ABLIM1, EXOSC10, NOC3L, PAK2, NFS1, GTF2E1, SORBS1, SAMD4B, PPP1R15B, GAK, MAP4K4, ITPRID2, HSPA1B, ANKHD1, SEPTIN9, SLC25A5, ABCF2, PATJ, ARAF, CPEB2, ACTR2, OCRL, ARFGAP1, ATAD1, PABPN1L, ACIN1, EDC3, PTTG1IP, BEGAIN, SFPQ, YBX3, BRCA1, SORBS2, MAP4, EZR, AFAP1, NUP160, RSL24D1, RRBP1, SRRM2, NCAPH, USP10, RPS3A, PC, DRG2, NUP88, ZC3H3, SRP14, EIF3E, USP54, ZNF639, NEK9, MKRN2, RBM5, NUP107, AHCY, IGF2BP1, MRPS22, MYOF, SBNO1, G6PD, USP42, PIK3R4, SNX6, SCAF1, PUF60, NOL6, ZMAT2, FMR1, SNRNP200, UBA52, XRN1, UBAP2L, CEP97, HNRNPH3, SHMT2, CPSF4, MCM4, RBM14, CHMP4B, PDIA6, KIAA0232, MYH9, PHF23, CCT5, RRP1B, CAPZA2, SEC22B, DNAJC13, NAV1, ATXN2L, PKN3, BPIFB6, NIPBL, DKC1, NF2, UTP14A, TES, MAGOH, SMG7, GPBP1, ARCN1, PEX5, EMD, SKIC2, IARS2, H1-5, CC2D1A, PFKP, NAT10, BCAR3, PAF1, RBM33, ARHGAP12, ZFP91, HSDL2, NFX1, DBNL, CDK11A, RPS3, DIAPH3, ASCC3, TARBP2, TIAL1, WDR45B, HNRNPF, EPRS1, ADAR, DCAF13, PIK3C2B, HDLBP, NKTR, COBL, PARG, CORO1C, TUT7, RGSL1, PSMD6, MYL12B, PIK3C2A, PMS1, RBM10, ZNFX1, KRT7, GOLPH3L, STAT2, SOWAHC, NAB1, BICC1, GTPBP10, MYBBP1A, TRIP6, NELFE, ZFC3H1, TRIM47, ZFP36L2, EXOC1, LSM14B, YBX1, FNDC3B, CFDP1, MRPL24, RNF214, RNF169, DNAJB1, TTI1, ACOT1, FUBP3, CTNNA1, PPME1, NCAPG, PTBP3, AMOTL1, YTHDF3, MAP3K20, ANKRD28, NOL10, HNRNPH1, C1orf198, CDK5RAP3, SEPTIN7, RARS2, ADNP, STXBP1, EDC4, SURF6, ARFGAP3, AGFG1, CPS1, IFT122, SH3GL1, SPATA2, SPAG9, PLAA, KIAA1671, TSR1, DDX39B, CSNK1A1, PPL, DOCK7, ATXN2, NUP133, PSPC1, HNRNPU, CCZ1B, SECISBP2L, FKBP3, STK26, XAB2, CPEB4, AKAP13, KIF13A, TMPO, MKRN1, ZNF277, NCOA2, EFHD2, CALD1, LATS2, ZC3H14, AP3D1, TCOF1, GEMIN5, CRIP1, NSFL1C, EEF1A1, RICTOR, LRSAM1, COPA, BUD13, TBC1D23, SRP68, HSP90AB1, PYCR1, ATXN10, AP3S1, KCTD10, EME1, PLIN3, GOLPH3, TMEM209, BCAP31, SNRPE, ILF3, MADD, ANXA2, G3BP1, ATG3, CHRAC1, MISP, DDX17, JMY, ZYX, SNCA, CLCN5, PTPMT1, MAP7D3, DNTTIP2, EIF4A3, MATR3, MKI67, DHX38, ZC3H7A, PDAP1, TACC2, DCP2, RPS21, SPTBN1, WDR70, GTF3C2, TAF15, SART1, CDC37, TIMM21, HNRNPA1, CCDC102A, KRT8, SLK, KEAP1, EIF2B1, RPS14, EIF3G, ATAD2, PRRC2A, PSMC3, MPG, CSRP1, SF3B2, DDX1, GTSE1, RPA1, SACK1G, ACOT9, SH3PXD2B, MTRF1, R3HDM1, XIAP, RBM6, MAST4, CCAR2, CASC3, CNOT1, TRMT10C, LARP4B, PURA, TRIM33, C18orf21, ELAVL1, SHC1, CSDE1, EIF4G3, EIF4G1, AHCYL1, ARHGAP21, MELK, PAWR, PDLIM7, RSL1D1, PRCC, CELF1, RAVER1, RBM4, CTR9, DDX3X, NAP1L4, EIF5B, SPART, TSN, FASN, TRIM25, MSRB3, SYNCRIP, DSP, HBS1L, CAMSAP1, SF3A3, CELSR2, DPH5, AATF, NOL8, GIGYF2, FKBP8, BCLAF1, PTBP1, TAGLN2, PSMA1, KIF1C, SECISBP2, PLEC, PALS2, OXA1L, PABPC4, OBI1, SND1, AVEN, SH3BP2, PRKDC, PEX14, ORC4, LPP, FXR1, HNRNPM, BCOR, ELAVL4, NUP50, NRBF2, PPP1R18, TMEM131, CHERP, COBLL1, CNN2, TRAP1, RPL14, RP9, HMMR, BAG2, DAB2, R3HDM2, NOP2, TIA1, MAST2, GIGYF1, SCAF11, PAIP1, ALMS1, RBM22, CAVIN1, NADK2, KIF14, BZW1, GLE1, ESYT2, AHNAK, PTPN1, LTV1, ARFIP2, CD2AP, TJP1, YTHDC2, RAF1, PABPC4L, ANAPC1, HNRNPR, ADAM10, CHD4, PDCD4, RPS2, NDUFAF7, MYPN, FUS, LASP1, PSMD1, YAP1, TNFAIP1, MAPKAPK2, SPATS2, BBX, NSRP1, DDX19A, DENND5B, SF3B3, NPM1, NUDT21, NNMT, NUP98, PKN2, PES1, PARVA, TSFM, PRRC2B, PRORP, SACK1B, NUP155, PARP1, GLO1, NMT1, TRIM29, ZCCHC3, WAPL, ZNF638, HMGB1, CAPRIN1, EWSR1, MTDH, VIM, LSM14A, ERCC5, PCBP2, MMAB, ZC3H18, CEBPZ, PPHLN1, UFD1, CFL1, GRSF1, ANKLE2, NUP42, ABI1, NUMA1, CMTR1, TSLIG3B, SYAP1, USP7, LARP1, CHAMP1, C1orf35, TRIP4, BLTP3B, UNC45A, EFL1, CTNND1, RBM28, KRT17, SNAP47, SQSTM1, FNDC3A, SHROOM3, MARF1, FLNA, IPO7, HNRNPK, SERBP1, PPP1R12A, EEF1D, ZFP36L1, ERBIN, FAM120C, TUT4, MEX3D, WARS1, DCLRE1A, ITPR3, DDX42, ARHGEF18, PRKAR2A, SUGP2, TRAPPC5, TCF20, ING3, CEP350, RANBP2, TEFM, STRAP, UBE2V1, TTK, GPATCH1, CCR9, KIF1B, TRANK1, MPHOSPH10, KLHDC8A, EBNA1BP2, DHX29, ANXA1, RC3H1, DTX3L, FAM186A, THRAP3, TMOD3, HNRNPA2B1, ABCF1, GPBP1L1, FASTKD5, SON, NOL11, ARAP3, PRSS12, RALY, COG1, HNRNPUL2, MTR, NVL, SLC7A6OS, DDX60L, STAMBPL1, PHF5A, AHSA1, NONO, PAN3, ERCC6, SLC25A6, SH2D4A, NEK1, DDX46, HELZ, ANKRD17, NFXL1, PPFIBP1, LIG3, PCBP1, BLTP2, SNUPN, EIF4E, HSPH1, TUBGCP3, SEC63, HTATSF1, NUP153, HNRNPL, ASCC1, RPL5, HK2, MRPS31, NACA, PSMD2, UBAP2, ZNF148, ESYT1, PPP1CC, POP4, ECI2, FUBP1, PABPC1, PLK1, PUM1, CAMK2G, VCPIP1, CNOT12, USP34, BRCC3, SMG9, MEPCE, CCNB1, CKAP4, RBM34, LIMCH1, STAU2, NOLC1, NCOA7, CORO7, ZNF318, CCT6A, RDX, DDX20, FGD1, PDE2A, PRX, MRPS24, TGS1, TNRC6A, OPHN1, CDC73, XRCC5, TOMM20, EEF2, SAV1, HDGF, ZDHHC5, PPP1R35, RIF1, PKP2, PATL1, ARFGAP2, KRT18, DDX31, UPF2, ERI1, NKRF, PHIP, HARS1, RBM19, LMO7, CNOT3, GPATCH4, TFIP11, U2SURP, RNF114, RUSC2, HSPA9, CD207, CYTH2, DDX5, TTF2, RPL7A, RANGAP1, NCK1, UNK, MCCC1, SNCG, CHD1, GFM1, FKBP15, NCOR2, DIDO1, KRI1, ZNF281, ARHGAP17, PCNP, EIF3D, TANC1, MEX3A, ZGRF1, CCDC40, DDX6, SAFB, FIP1L1, DSG2, ABCF3, SPTAN1, GAPVD1, ATP6V1A, CNOT6L, VPS11, MINK1, BTF3L4, NOB1, LIMA1, GLUD1, NOSIP, PTPN12, KPNA6, AKAP1, MOB3B, PAK4, LSG1, POLDIP3, CAST, WRNIP1, ETF1, TOP2A, RACK1, DNMT1, TBC1D10B, EIF4E2, G3BP2, DCAF1, TXNL4A, PSME3, SEC16A, UPF1, EIF4ENIF1, DAZAP1, MCM6, SUB1, PXN, PINX1, RBMX, PRRC2C, TEX2, COPZ1, GAPDH, KIF16B, PAN2, AHNAK2, CUL4A, ARHGDIA, IL18, ZFYVE16, TNK1, CTTN, IGF2BP3, SIPA1L2, CRYBG1, PSMD7, RPL4, LUZP1, DHX36, EIF3A, CPEB3
